Gene lists read by software from the paper's tables and supplementary files (Rummagene). Names were converted to human gene symbols, whatever the organism studied; row order is not kept.

Genes (10): AKT1, ESR1, HSP90AA1, JUN, MAPK11, MAPK14, MAPK8, MTOR, PIK3CA, SRC
Column: v1.xml-Table_2-Gene_name; v2.xml-Table_2-Gene_name

Paper: PMC13765528
